Paper: PMC13713425 (part 2 of 2)
Gene lists read by software from the paper's tables and supplementary files (Rummagene). Names were converted to human gene symbols, whatever the organism studied; row order is not kept.

Column: Table1.xlsx-S10_DEG_gene_summary-Gene_symbol
Genes (1177): ABCA8, ABCC11, ABCC3, ABCC4, ABCC6, ABI3BP, ABR, ABTB3, ACACB, ACKR3, ACP5, ACSL5, ACTN1, ADAM12, ADAM22, ADAMTS2, ADAMTS9, ADAP2, ADGRA3, ADGRB3, ADGRE5, ADGRF1, ADGRF5, ADGRL4, ADGRV1, ADH1B, ADM, ADORA1, ADTRP, AGPAT4, AGR2, AGR3, AGTR1, AHNAK2, AHR, AIF1L, AK1, AKAP12, AKIP1, AKR1C1, AKR1C2, AKR1C3, ALDH1A1, ALDH1A2, ALDH1A3, ALDH3B1, ALDH6A1, ALOX15B, ALOX5, ALOX5AP, AMIGO2, ANGPTL1, ANK2, ANKDD1A, ANKRD18A, ANKRD22, ANKRD37, ANKS1B, ANLN, ANO5, ANXA1, ANXA9, AOX1, AP1S3, APLNR, APOC1, APOD, APOE, AQP1, ARHGAP20, ARHGAP24, ARHGAP36, ARHGAP6, ARHGDIB, ARMCX3, ART4, ARX, ASGR1, ASPH, ASPNAT, ASXL3, ATF7IP2, ATOH8, ATP10A, ATP11A, ATP2C2, ATP6V0E2, AUTS2, AVPR1A, B3GALT2, B3GNT7, B4GALT6, BAX, BAZ1A, BBLN, BBOX1, BCAT1, BCHE, BCL2, BEAN1, BEX1, BHLHE40, BICD1, BID, BLACAT1, BLNK, BMAL1, BMERB1, BMP1, BMP2, BMP8A, BUB1B, C16orf46, C16orf89, C19orf33, C1QB, C1QC, C1QTNF7, C1S, C1orf116, C3orf52, C4orf46, C7, C8orf88, CA12, CA13, CA2, CA4, CACNA1D, CALCA, CAMK2N1, CAPN3, CAPSL, CASZ1, CAVIN2, CBLN1, CCDC110, CCDC126, CCDC146, CCDC85A, CCDC88C, CCL18, CCL20, CCL21, CCL28, CCN1, CCND1, CCND2, CCNE2, CD109, CD1A, CD44, CD55, CD93, CDADC1, CDC14B, CDC42EP3, CDH11, CDH16, CDH2, CDH3, CDH6, CDKN1A, CDKN2B, CDKN2C, CDON, CEACAM6, CECR2, CENPK, CENPU, CENPV, CFAP43, CFAP96, CFB, CFD, CFI, CHCHD10, CHI3L1, CHIT1, CHPT1, CHRDL1, CHRM3, CHST11, CHST2, CITED1, CITED2, CKB, CKS2, CLCNKA, CLCNKB, CLDN1, CLDN10, CLDN16, CLDN8, CLEC7A, CLIC3, CLMN, CLSTN2, CLUL1, CMTM3, CNTN3, COBL, COL10A1, COL11A1, COL13A1, COL15A1, COL1A1, COL1A2, COL23A1, COL4A1, COL5A1, COL5A2, COL8A1, COL8A2, COL9A3, COLEC12, COMP, CORO1C, CORO2A, COXFA4L3, CPAP, CPEB3, CPM, CPNE4, CPQ, CPT1B, CPXM1, CRABP1, CRACDL, CREM, CRLF1, CRYAB, CRYBG3, CSGALNACT1, CST6, CSTA, CTH, CTNNB1, CTSC, CTSE, CTSH, CTSS, CTTNBP2, CTXND1, CUX2, CWH43, CX3CL1, CXCL12, CXCL14, CXCL2, CXCL8, CYBRD1, CYFIP2, CYP1B1, CYP7B1, DAPL1, DCAF17, DCN, DCSTAMP, DDB2, DDIT4, DDX25, DENND1A, DEPTOR, DGKH, DGKI, DIO1, DIO2, DIRAS2, DIRAS3, DLC1, DLG2, DMD, DMRT3, DNAH7, DNAI7, DNAJB4, DOCK10, DOCK9, DPP10, DPP4, DPP6, DPT, DPY19L2, DPYSL3, DRAM1, DRC9, DTNA, DTX4, DUSP1, DUSP4, DUSP5, DUSP6, DYNLRB2, ECE1, ECM1, EDIL3, EDN3, EDNRA, EFEMP1, EFHD2, EFNA5, EGR2, EHF, ELAPOR1, ELMO1, ELOVL6, EMILIN2, EML1, EML6, EMP3, ENC1, ENDOD1, ENG, ENPEP, ENPP1, ENTPD1, ENTREP1, ENTREP2, EPB41L4B, EPHA3, EPHA4, EPHB1, EPPK1, EPS8, ERAP2, ERBB3, ERFE, ERO1B, ERP27, ESM1, ESRRG, ETV1, ETV4, ETV5, EVA1A, EYA2, EZH2, F2R, F2RL2, F5, FABP4, FAHD2A, FAM124A, FAM167A, FAM20A, FAM234B, FAM3B, FAM81B, FAS, FAXC, FAXDC2, FBLN1, FBLN2, FBLN5, FBLN7, FBXO15, FCER1G, FCGBP, FGF1, FGF13, FGF7, FGFR2, FGL2, FHDC1, FHL1, FHL2, FIBIN, FJX1, FLNA, FLRT1, FLRT2, FLRT3, FLT1, FMOD, FN1, FNDC4, FOLH1, FOLR1, FOSB, FOXP2, FOXQ1, FRAS1, FREM2, FRMD3, FRMD5, FTCDNL1, FXYD5, FXYD6, FZD8, G0S2, GABBR2, GABRB2, GABRB3, GALE, GALNT7, GAP43, GAS1, GATM, GBP2, GBP3, GCSH, GDF10, GDF15, GGCT, GHR, GJA4, GJA5, GJB3, GJB6, GJC1, GLDC, GLDN, GLT1D1, GLT8D2, GLUL, GNA14, GNAI1, GNAL, GNB4, GOLGA8A, GOLM1, GOLT1A, GPAT3, GPATCH2, GPC3, GPM6A, GPR161, GPR37, GPR83, GRAMD2A, GREB1, GRHL3, GRIA3, GRIN2C, GSTM3, GUCY1B1, H2AC25, H2AX, HAS2, HBA1, HBA2, HBB, HDAC9, HES4, HES6, HEY2, HGD, HIP1, HKDC1, HLA-DPA1, HLA-DQA1, HLA-DQA2, HLA-DQB1, HLA-DQB2, HLA-DRA, HLA-DRB1, HLA-DRB4, HLF, HMGA2, HMGCR, HNRNPD, HPCAL4, HRH1, HS6ST2, HSD17B6, HSP90B1, HSPA5, ICAM1, ICAM4, ID2, ID3, ID4, IER5, IER5L, IFI27, IFIT3, IFT25, IFT70A, IFTAP, IGF2, IGF2BP2, IGFBP6, IGFBPL1, IGFL2, IGH, IGSF1, IGSF10, IGSF3, IKZF2, IL17RD, IL18, IL1RAP, IL1RN, IL33, IMPA2, INAFM2, INAVA, INHBA, INHBB, INS-IGF2, IP6K3, IPCEF1, IQCH, IQCJ-SCHIP1, IQGAP2, IRAK2, IRS1, IRS4, IRX3, ISYNA1, ITGA2, ITGA3, ITGB2, ITGB4, ITGB6, ITPR1, ITPR2, ITPRID2, IYD, JAK3, JCAD, JUN, KBTBD11, KCNA1, KCNAB1, KCNIP4, KCNJ13, KCNJ2, KCNK2, KCNK5, KCNN4, KCNQ3, KCTD16, KDELR3, KHDRBS2, KIF13A, KISS1R, KIT, KIZ, KL, KLHDC7B, KLHDC8A, KLHL2, KLHL4, KLK10, KLK7, KRT14, KRT15, KRT19, KRT222, KRT80, KY, KYNU, L3MBTL4, LAMB3, LAMC2, LAMP3, LAMP5, LAYN, LCN2, LCP2, LDLR, LEMD1, LGALS1, LGALS3, LIFR, LIMK2, LINGO2, LIPH, LIX1, LMO3, LMOD1, LONRF2, LOXL1, LOXL2, LPAR1, LPAR5, LPL, LRATD1, LRATD2, LRG1, LRIG1, LRP1B, LRP2, LRP4, LRRC15, LRRC2, LRRC4C, LRRK2, LRRN1, LRRN3, LRRN4CL, LTBP1, LURAP1L, LY6E, LYVE1, LYZ, LZTS1, MACC1, MACROD2, MAFB, MAGI2, MAMDC2, MAMLD1, MAN1A1, MAP2, MAP3K6, MAP4K4, MATN2, MBNL2, MCAM, MCTP2, MCUB, MDH1B, MDK, ME3, MECOM, MEGF9, MEOX2, MET, MFAP2, MFAP3L, MFAP4, MFAP5, MFGE8, MIB2, MICAL2, MIOX, MIPOL1, MKX, MLF1, MLLT11, MLLT3, MMP16, MMP7, MMP9, MMRN1, MNDA, MOB3B, MPPED2, MPZL2, MRC2, MREG, MRO, MT1F, MT1G, MT1H, MT1M, MT1X, MTARC2, MTHFD1L, MTHFD2, MTMR11, MTUS1, MUC1, MVP, MXRA7, MXRA8, MYEF2, MYH10, MYO1G, MYO6, MYOC, MYZAP, N4BP2, NAB2, NALCN, NAMPT, NAP1L5, NAPSA, NCAM1, NDC80, NDRG2, NEB, NEBL, NEGR1, NELL2, NEURL1B, NEXMIF, NEXN, NFE2L3, NFIA, NGEF, NHSL2, NICOL1, NID1, NKAIN4, NLK, NMB, NMNAT3, NMU, NOD1, NOL4, NOTCH3, NOVA1, NOX4, NPC2, NPDC1, NPIPA5, NPIPB3, NPIPB4, NPIPB5, NR1D1, NR4A3, NRCAM, NRIP1, NRP2, NT5E, NTM, NTN1, NTS, NUAK2, NUDT16, NUP62CL, NUPR1, NUSAP1, OCA2, ODAM, OGDHL, OGN, OMD, OPCML, OSBPL10, OSR1, OTOS, P4HA2, PAIP2B, PAK3, PAPLN, PAPSS2, PARP14, PASK, PAX8, PAX9, PBX3, PBX4, PCDH17, PCDH20, PCDH7, PCED1B, PCGF5, PCLAF, PCNX2, PCOLCE2, PCP4, PCSK1N, PCSK2, PCSK5, PCSK6, PDE10A, PDE11A, PDE4D, PDE5A, PDE9A, PDGFRA, PDK4, PDLIM3, PDLIM4, PDPN, PDZD2, PDZK1IP1, PDZRN4, PEG3, PELI1, PELI2, PFKFB2, PGA3, PGA4, PGA5, PGAP4, PGF, PGM5, PHEX, PHF20L1, PHLDA2, PHLDA3, PID1, PIWIL1, PKHD1L1, PKIA, PKNOX2, PLA2G12B, PLA2G5, PLA2G7, PLA2R1, PLAG1, PLAU, PLAUR, PLCH1, PLD3, PLEKHG1, PLEKHG4B, PLEKHH1, PLK2, PLLP, PLP1, PLP2, PLPP2, PLSCR4, PLXDC1, PLXNC1, PLXND1, PMAIP1, PMEPA1, PNP, POLI, POSTN, PPARGC1A, PPM1L, PRAG1, PRDM1, PRDM11, PRDM16, PRICKLE1, PRIMA1, PRKAA2, PRKCQ, PRKX, PROM1, PROS1, PROX1, PRR15, PRR15L, PRSS2, PRSS23, PRTG, PRUNE1, PSD3, PTCHD4, PTGER4, PTP4A3, PTPRE, PTPRG, PTX3, PWWP3B, PXDN, PXK, PXYLP1, PYGO1, QPCT, RAB23, RAB27A, RAB27B, RAB7B, RAC2, RADX, RAP1GAP, RAPGEF5, RASAL2, RASD1, RASD2, RASGRF1, RASSF6, RASSF9, RCAN1, RDH5, RELN, RET, RGS16, RGS17, RGS2, RGS5, RGS8, RHEX, RHOBTB3, RHOJ, RHOU, RILPL1, RIOX2, RIPOR2, RNF150, RNF180, RNF213, RNF24, ROR1, ROR2, RPL31, RPS6KA5, RPS6KA6, RRAGD, RRAS, RRM2, RSPO3, RUBCNL, RUNDC3B, RUNX1, RUNX2, RXRG, RYR1, RYR2, S100A11, S100A2, S100A4, S100B, SAMD4A, SAMD5, SAXO6, SBSPON, SCARA3, SCARA5, SCD, SCEL, SCG5, SCGB2A1, SCHIP1, SCN1B, SCN3A, SCN3B, SCNN1B, SCUBE3, SDC2, SDC3, SDC4, SDK1, SDK2, SEC16B, SEL1L2, SEL1L3, SELENBP1, SELENOP, SEMA3D, SEMA3F, SEMA6D, SERGEF, SERINC2, SERPINA1, SERTM1, SETBP1, SFN, SFRP1, SFTPA1, SFTPA2, SFTPB, SGCD, SGPP2, SH3BGR, SH3GL2, SH3RF1, SHANK2, SHC3, SHISA6, SHROOM4, SIGLEC15, SIPA1L2, SLAMF8, SLC16A2, SLC1A1, SLC20A1, SLC22A31, SLC24A3, SLC25A15, SLC25A33, SLC26A4, SLC26A7, SLC27A6, SLC2A13, SLC34A2, SLC35F2, SLC39A14, SLC43A3, SLC47A1, SLC4A4, SLC6A13, SLC6A14, SLC6A6, SLCO4A1, SLFN5, SLIT1, SLITRK5, SLITRK6, SLPI, SMAD9, SMIM10L2A, SMOC2, SNCA, SNX22, SNX25, SNX4, SOD3, SORBS2, SORD, SOSTDC1, SOX4, SOX5, SPATA17, SPATA18, SPINT1, SPOCK1, SPOCK2, SPP1, SPRING1, SPRY1, SPRY4, SPX, SREBF1, SSX1, ST3GAL5, ST3GAL6, ST6GAL1, ST6GALNAC5, ST8SIA4, STAB2, STARD13, STAT1, STAT4, STEAP2, STEAP4, STING1, STK32A, STMN2, STON2, STX11, STXBP5L, SULT1C2, SUSD2, SYNC, SYNDIG1, SYNE1, SYNM, SYNPO, SYT1, SYT12, SYT13, SYTL1, SYTL2, SYTL4, SYTL5, TACSTD2, TAFA2, TAFA5, TAL1, TBC1D2, TBC1D4, TBC1D8, TBX1, TBX22, TC2N, TCEAL2, TCEAL7, TCERG1L, TCF7L1, TCFL5, TCIM, TCN1, TDO2, TDRD9, TEAD4, TENM1, TENM3, TESC, TFCP2L1, TFF3, TFPI, TGFA, TGFB1, TGFBI, TGFBR1, TGFBR3, TGM2, THBS1, THBS2, THRA, THRSP, THSD7A, TIAM1, TIAM2, TIMP1, TLE1, TLE4, TLR2, TM4SF4, TMC6, TMC8, TMEM100, TMEM108, TMEM139, TMEM154, TMEM163, TMEM170B, TMEM171, TMEM176B, TMEM178A, TMEM200A, TMEM220, TMEM232, TMEM255A, TMEM267, TMEM71, TMPRSS3, TMPRSS4, TMT1B, TNC, TNFAIP6, TNFRSF10A, TNFRSF10B, TNFRSF10C, TNFRSF11A, TNFRSF11B, TNFRSF12A, TNFRSF21, TNFSF15, TNIK, TNS3, TNXB, TOB1, TOP2A, TOP6BL, TP63, TPD52L1, TPO, TPPP, TRAF5, TREM1, TRIB2, TRIM14, TRIM22, TRIM36, TRIM58, TRMT9B, TRPC5, TSC22D1, TSHZ3, TSLP, TSPAN2, TSPAN5, TSPAN7, TSPAN8, TTC39B, TUB, TUSC3, TXNL1, TYMS, TYROBP, UBE2QL1, UGT2B28, UGT8, UHRF1, ULBP2, UNC5B, UNC5CL, UPP1, USP18, USP51, VASN, VCAN, VLDLR, VPS13C, VSTM4, VWA1, WASF3, WDR72, WFS1, WIF1, WSB1, WSCD2, WWOX, XKRX, XPO1, XPR1, YME1L1, ZBTB16, ZCCHC12, ZDHHC11, ZDHHC11B, ZFP36L1, ZFP36L2, ZFPM2, ZMAT3, ZMAT4, ZNF132, ZNF366, ZNF396, ZNF536, ZNF652, ZNF658, ZNF750

Column: Table1.xlsx-S11_DEG_candidates-Gene_symbol; Table1.xlsx-S12_ML_selection-Gene
Genes (7): BAX, BCL2, CDKN1A, COL1A1, CXCL8, FN1, TGFB1
